Source: Rummagene, which extracts columns of genes from supplementary tables. Genes are given as human symbols even where the study used another organism, and not in the table's order.

Genes (8): GAPDH, PLIN4, PLIN2, AFP, PLIN5, PLIN3, LCN2, THY1
Column: cancers-11-00385.nxml--Antibody

Paper: PMC6468921
